Paper: PMC9174245
Source: Rummagene, which extracts columns of genes from supplementary tables. Genes are given as human symbols even where the study used another organism, and not in the table's order.

Column: 41416_2022_1738_MOESM2_ESM.docx-3-Unnamed_12
Caption: Clinical characteristics of BTC patients are shown in Supplementary Table S**1**  Supplementary Information
Genes (24): CNIH3, CYYR1, DPP6, EVX1, FOXD4L1, HOXA1, HOXA9, HOXB5, HOXD3, HOXD8, KCNC2, KCNN2, NEFM, OTP, PCDHGB4, PCDHGB5, POU4F2, POU4F3, PRAC1, PRDM1, SOX2, SRRM4, XPNPEP1, ZNF835

Column: 41416_2022_1738_MOESM2_ESM.docx-3-Unnamed_14
Caption: Clinical characteristics of BTC patients are shown in Supplementary Table S**1**  Supplementary Information
Genes (23): CNIH3, CYYR1, DPP6, EVX1, FOXD4L1, HOXA1, HOXD3, HOXD8, KCNC2, KCNN2, MELK, NEFM, OTP, PCDHGA1, POU4F2, POU4F3, PRAC1, PRDM1, RAET1L, RMND5A, SRRM4, XPNPEP1, ZNF835
